Gene lists read by software from the paper's tables and supplementary files (Rummagene). Names were converted to human gene symbols, whatever the organism studied; row order is not kept.

Genes (21): CEACAM8, CD8A, CD4, MS4A4A, HLA-DQB1, NRP1, CD79A, CD8B, PTGS2, VSIG4, HLA-DPA1, CD1C, IRF5, HLA-DRA, CCR7, ITGAX, CD163, HLA-DPB1, ITGAM, CD19, NOS2
Column: 40001_2023_Article_1422.nxml--Biomarker
Caption: expression of BMP1 and biomarkers of immune cells in ccRCC. As presented in Table **2**  Correlation analysis between BMP1 and biomarkers of immune cells in ccRCC determined by the GEPIA databaseCD19CD79ACD8ACD8BCD4NOS2IRF5PTGS2CD163VSIG4MS4A4ACEACAM8ITGAMCCR7HLA-DPB1HLA-DQB1HLA-DRAHLA-DPA1CD1CNRP1ITGAX

Paper: PMC10580559
